Gene lists read by software from the paper's tables and supplementary files (Rummagene). Names were converted to human gene symbols, whatever the organism studied; row order is not kept.

Genes (149): IL27RA, PLEKHA6, CCDC13, SPMAP2, HSPG2, FBXO10, CGA, PGLYRP2, TNN, CARD10, FRMPD2, OR2L8, A4GALT, TTC27, PTPRO, TACR1, OSGIN1, DISP1, HBB, CXCR5, DIP2C, EXOC2, ABCA1, ERBB2, LIFR, NIPAL3, ASXL3, SCAF11, TASOR2, TSHZ2, PPP1R8, SLC12A3, NFAT5, DLEC1, AKAP1, NUBPL, LDHD, TP53INP1, CD2AP, SLC9A9, NFXL1, NOD2, ACD, ZCCHC14, VCAN, CMTM4, OR6T1, ELP5, RAPGEF3, PARVB, KRT24, PPP3CC, PRRC2A, HGS, REV1, NDUFA10, FER1L6, MMP24, LRRC27, FREM2, LILRB4, SLC7A6OS, ZNF605, IL15RA, GOLGA2, ABCD4, CKAP4, LYAR, PTCD1, GRIN3A, CHST10, APPL1, ANAPC11, P2RX3, MAST4, KLKB1, ARHGEF40, OR51B5, IGSF22, SLC7A5, TRA2A, OR7E24, AARS2, MUTYH, EXTL3, PADI3, GCC1, ABCG8, HRC, RNASE8, OR3A1, PHF20, TSC2, ASIC1, MGAT5, HSF4, FCRL1, TCF20, ERRFI1, TRIM54, PLIN1, UROD, KANK4, TRIP11, CGN, SUSD3, DBR1, USH1C, FAM135B, REG3G, AREL1, MAN2B1, HTR1D, TTN, ARMC9, RPUSD4, HMCN1, CHD6, RRP12, GCDH, TNFRSF10D, EBNA1BP2, ANKRD26, EXOSC9, ZFYVE9, PIK3R6, OR2W3, KIF23, ZDBF2, RELN, C3AR1, DYNC2I1, FRAS1, BRD2, CFTR, ZC3H13, ARHGEF18, RBMS3, SCTR, DRC4, SYT17, EVC, AFAP1, ANO5, CCM2, AXIN2, RAB3IP, TMEM186, COL6A6
Column: Data_Sheet_1.xlsx-Supplementary_Table_1-gdit_gene_name
Caption: = 1.19E-04 seen in African than African American populations in the 1000 genomes database (**Supplementary Table S7**)  Statistical comparison of Allele Frequencies of heterozygote excess (HetExc) variants in HBB and CHD6 genes between African and African American population in the 1000 Genomes database  Click here for additional data file

Paper: PMC7083100
